Paper: PMC9886283 (part 189 of 238)
Gene lists read by software from the paper's tables and supplementary files (Rummagene). Names were converted to human gene symbols, whatever the organism studied; row order is not kept.

Column: Table1.XLSX-target_module_dn_symbol-Unnamed_146
Caption: Click here for additional data file
Genes (2477): A2M AAR2 AATF ABCA5 ABCA7 ABCB6 ABCB9 ABCC10 ABCC6 ABCD1 ABCD2 ABCF2 ABHD10 ABHD17B ACAA1 ACACA ACAD10 ACADS ACAT1 ACAT2 ACBD4 ACKR4 ACOT11 ACOT9 ACP3 ACP6 ACSL1 ACSL4 ACSL5 ACTB ACTL6B ACTN1 ACTN4 ACTR5 ACVRL1 ACYP1 ADAM17 ADAM19 ADAMDEC1 ADAMTS1 ADAMTS6 ADAMTS8 ADAP2 ADCY6 ADCY7 ADD3 ADGRB2 ADGRL4 ADH1A ADI1 ADIPOQ ADM ADM2 ADSL ADTRP AEN AFG3L2 AGFG1 AGPAT2 AGPAT5 AHCYL2 AIMP1 AK2 AKAP5 AKAP6 AKAP9 AKR1B1 AKR1C1 AKR7A2 AKR7A3 AKT1 ALAS1 ALCAM ALDH18A1 ALDH2 ALDH3A1 ALDH4A1 ALDH6A1 ALDH7A1 ALDH9A1 ALDOA ALKBH1 AMDHD2 ANAPC1 ANAPC5 ANG ANGEL2 ANGPT2 ANK1 ANKMY1 ANKRD12 ANKRD17 ANP32A ANP32E ANXA1 ANXA5 ANXA6 ANXA7 AP1AR AP2S1 APBB1IP APBB3 APH1A APH1B APLP1 APMAP APOBEC2 APOL1 APOL2 AQR AR ARAF ARB2A AREG AREL1 ARF1 ARF4 ARFGAP2 ARFIP2 ARG2 ARHGAP10 ARHGAP25 ARHGDIA ARHGDIB ARHGEF10L ARHGEF11 ARHGEF12 ARHGEF16 ARHGEF17 ARHGEF2 ARID3B ARID4A ARL2BP ARL5A ARL6IP5 ARMC1 ARMCX1 ARNT2 ARPC1A ARPC2 ARPC3 ARPC4 ARPP19 ARSA ARSD ASAP2 ASB13 ASCC1 ASCC3 ASF1B ASIC1 ASPH ASPM ATAT1 ATF1 ATF2 ATF4 ATF6 ATF6B ATG14 ATG3 ATP10D ATP13A2 ATP1A2 ATP1B1 ATP2A3 ATP2B4 ATP2C1 ATP5F1A ATP5F1B ATP5MC2 ATP5MF ATP5MJ ATP5PD ATP6AP1 ATP6V0A1 ATP6V0E2 ATP6V1C1 ATP6V1D ATP6V1F ATRAID ATRNL1 ATXN7 ATXN7L3B AUNIP AURKA AURKAIP1 AURKB AVPR1A AZI2 B3GALT2 B4GALT5 B4GAT1 BABAM2 BACE2 BACH2 BAG2 BATF3 BAZ1A BBIP1 BBS4 BCAM BCL11B BCL2L1 BCL2L13 BCL2L2 BCL7B BCL9 BDH1 BDH2 BEAN1 BECN1 BET1 BET1L BFSP1 BHMT2 BIN1 BIRC5 BLMH BLTP2 BLVRA BMI1 BMP1 BMS1 BNC1 BNIP1 BNIP2 BNIP3 BORA BPNT2 BRCA1 BRD1 BRIP1 BRIX1 BST2 BTBD1 BTBD3 BTN3A2 BUB1 BUB1B BZW1 C11orf24 C12orf43 C19orf53 C1GALT1 C1QA C1QB C1orf115 C1orf174 C1orf35 C2CD3 C2CD5 C5orf15 C8orf33 C9orf78 CA6 CACNA1C CACNB1 CACNG2 CADM1 CALCOCO1 CALD1 CALY CAMK1 CAMK1D CAMK1G CAMK2A CAMK2B CAMK2N1 CAMP CAND1 CAND2 CANT1 CAP1 CAPN1 CAPN11 CAPN6 CAPN7 CAPNS1 CAPZA2 CARD9 CARHSP1 CARTPT CASC3 CASP9 CASQ2 CASS4 CAT CBFA2T2 CBFB CBL CBR1 CBX3 CBY1 CCDC134 CCDC22 CCDC86 CCDC93 CCHCR1 CCL18 CCL2 CCL4 CCN5 CCNA2 CCNB1 CCNB2 CCNG1 CCNI CCPG1 CCR4 CCT2 CCT3 CCT4 CCT5 CCT7 CCT8 CD14 CD151 CD160 CD28 CD300A CD320 CD79A CD81 CD86 CD9 CDADC1 CDC123 CDC14A CDC16 CDC20 CDC25B CDC25C CDC34 CDC37L1 CDC42 CDC42EP2 CDC42EP3 CDC42EP4 CDC45 CDC5L CDCA3 CDCA8 CDH2 CDK1 CDK17 CDK18 CDK19 CDK20 CDK5R1 CDK5RAP2 CDK7 CDKL1 CDKL2 CDKL3 CDKN2A CDKN3 CDON CDR2 CDR2L CDT1 CEBPB CELF1 CENPB CENPF CENPN CENPQ CEP131 CEP152 CEP164 CEP63 CEP76 CEP85 CEP97 CETN2 CFAP20 CFAP45 CFAP69 CFAP74 CFD CFI CH25H CHAC1 CHAF1B CHCHD3 CHERP CHFR CHGA CHM CHMP1A CHMP1B CHMP4A CHMP5 CHMP7 CHP2 CHST1 CHST12 CHST7 CHUK CIAPIN1 CINP CIRBP CITED1 CKB CKS1B CKS2 CLCA4 CLCF1 CLCN6 CLDND1 CLEC16A CLIC1 CLIC4 CLIP2 CLK4 CLMN CLNS1A CLPB CLPP CLSTN1 CLTA CLTC CLUH CMA1 CMPK1 CMTM6 CNDP2 CNGA1 CNIH4 CNKSR1 CNOT3 CNOT4 CNOT9 CNP CNPPD1 COA3 COA7 COBL COG2 COG4 COG7 COIL COL13A1 COL1A2 COL8A2 COL9A1 COL9A2 COLQ COMMD10 COMMD4 COMMD8 COPB1 COPB2 COPG1 COPS3 COPS4 COPS7B COPZ2 CORO2A COTL1 COX4I1 COX5A COX5B COX6A1 COX6B1 COX7B COX7C COX8A COXFA4 CPA3 CPA4 CPED1 CPLX2 CPNE1 CPNE3 CPPED1 CPQ CPSF1 CPSF6 CPTP CR1 CRABP1 CRABP2 CREBBP CRELD2 CRISPLD2 CRK CRLF1 CRTAP CRTC3 CRYBG2 CRYZ CRYZL1 CSE1L CSF2 CSF2RB CSK CSNK1A1 CSNK1G1 CSNK1G2 CSRP1 CTBP1 CTC1 CTCF CTNND1 CTNND2 CTNS CTPS1 CTR9 CTSE CTSK CTSL CTSW CUEDC2 CUL7 CUL9 CUX1 CXCL12 CXCL5 CXCL8 CXCR4 CXXC4 CYB5R2 CYB5R4 CYBC1 CYP20A1 CYP2D6 CYP39A1 CYRIA CYTH2 CYTH4 CYTIP DAB2 DAD1 DAG1 DAGLA DARS2 DAZAP1 DAZAP2 DBF4 DBT DCAF1 DCLK2 DCPS DCTPP1 DCUN1D2 DCUN1D4 DCX DCXR DDB1 DDIT4 DDR1 DDRGK1 DDX1 DDX19A DDX21 DDX23 DDX25 DDX39A DDX3Y DDX46 DDX5 DDX50 DDX54 DDX56 DEK DELE1 DENND1C DENND3 DENND4C DENND5A DERA DET1 DGCR2 DGKD DGKQ DGUOK DHCR7 DIO1 DIP2A DIP2C DIPK2B DKC1 DKK1 DKK3 DLD DLG2 DLG3 DLGAP1 DMD DMTN DNAAF2 DNAH17 DNAI7 DNAJB5 DNAJC22 DNAJC28 DNAJC3 DNAJC4 DNAJC9 DNASE2 DNM1L DNMT1 DNPH1 DOK1 DOK3 DOLK DONSON DPEP2 DPF3 DPY19L1 DPYSL3 DRAP1 DRC4 DSC2 DSC3 DSCAM DSCC1 DTL DTNB DUS1L DUS4L DUSP11 DUSP3 DUSP4 DUSP7 DYNC1H1 DYNC1I1 DYNC2LI1 DYNLRB1 DYRK2 EBAG9 EBI3 ECD ECHDC1 ECHS1 ECI2 EDEM1 EDF1 EDRF1 EED EEF1AKMT3 EEF1D EEF2 EFCAB14 EFEMP1 EFHC1 EFNA5 EFNB1 EGFL6 EHBP1 EHF EHMT2 EIF2B3 EIF2B5 EIF2S2 EIF3B EIF3E EIF3J EIF4A1 EIF4A2 EIF4A3 EIF4B EIF4E EIF4ENIF1 EIF4G2 EIF5 EIF5A2 ELAC2 ELAVL1 ELF1 ELF4 ELK1 ELK3 ELL2 ELMO2 ELN ELOC ELOVL1 ELOVL4 ELOVL6 ELP4 ELP5 EMC7 EMC8 EMD EMILIN1 EML1 EN1 ENDOG ENO1 ENOSF1 ENPEP ENTREP1 ENY2 EPB41L2 EPB41L3 EPB41L4A EPHA4 EPN3 EPRS1 EPS8L1 ERAP1 ERCC1 ERCC6L ERF ERH ERICH1 ERLIN1 ERN1 ERO1B ERP29 ESD ESM1 ETFB ETV5 EVA1B EXOSC2 EXOSC4 EXOSC5 EXOSC7 EXOSC9 EYA3 EZH1 EZH2 F12 FABP3 FABP4 FABP5 FADS2 FAM110D FAM114A1 FAM114A2 FAM120A FAM162A FAM193A FAM216A FAM32A FAM3A FAM50A FANCE FANCI FASTKD1 FASTKD2 FAU FAXDC2 FBL FBN1 FBP1 FBXL6 FBXO38 FCN1 FEM1C FEN1 FERRY3 FEZF2 FFAR3 FGF12 FGF5 FH FKBP1A FKBP1B FKBP3 FKBP5 FKBP8 FKBP9 FKBPL FLI1 FLNA FLRT1 FLT1 FLT4 FMO5 FN3KRP FOXM1 FOXN1 FOXN3 FOXO4 FPGS FPGT FPR3 FRAT2 FRG1 FRMPD1 FTL FTSJ1 FUCA1 FUT1 FUT3 FXR1 FXR2 FXYD6 FZD4 G3BP1 GABARAPL1 GABRA5 GABRB1 GABRB3 GABRD GADD45A GAGE1 GAL3ST1 GALE GALK2 GALNT1 GAMT GAS6 GATA6 GATD3 GBF1 GCA GCDH GCLC GCNT3 GDAP1 GDAP1L1 GDF15 GEM GEMIN4 GEMIN6 GFPT1 GFUS GGNBP2 GGPS1 GINS1 GINS3 GIPC1 GIT2 GLA GLB1 GLE1 GLIPR1 GLO1 GLS2 GLUL GMEB2 GMFB GMPS GNA11 GNA12 GNAI2 GNAS GNB2 GNB5 GNG12 GNG5 GNL3 GNL3L GNLY GNPAT GOLT1B GOSR2 GOT2 GP5 GPATCH2 GPC1 GPN2 GPN3 GPR132 GPR153 GPR162 GPR3 GPR37L1 GPR85 GPRASP1 GPRASP3 GPRC5A GPS1 GPT GPX4 GPX7 GRAMD1B GRAMD1C GRAP GRB7 GRIK1 GRIK4 GRINA GRK3 GRK4 GRM1 GRN GRSF1 GSR GSTM4 GSTM5 GSTP1 GSTZ1 GTF2A2 GTF2E2 GTF2F1 GTF2H1 GTF2H5 GTPBP1 GTPBP2 GTPBP4 GTPBP8 GYS1 GZMA GZMK H1-0 H1-10 H1-3 H2AC13 H2AX H2AZ1 H2BC11 H2BC12 H2BC21 H2BC5 H3-3B H6PD HABP4 HADH HADHA HAND2 HAPLN2 HARS1 HARS2 HAS2 HAT1 HAUS3 HBP1 HBS1L HDAC3 HDAC5 HDAC6 HDGFL3 HDHD5 HEATR3 HELZ HERC2 HERC3 HERC6 HES2 HFE HGH1 HHAT HIC1 HIGD1A HIGD2A HIRA HIRIP3 HJURP HK2 HLA-F HLTF HMG20B HMGCS1 HMOX1 HNRNPA2B1 HNRNPAB HNRNPD HNRNPDL HNRNPK HOXA11 HOXB3 HOXC4 HOXC5 HOXC8 HPCA HPS4 HPSE2 HRK HROB HSD11B1 HSD17B10 HSD17B12 HSD17B6 HSF2 HSP90AA1 HSP90B1 HSPA12A HSPA2 HSPA4 HSPA8 HSPD1 HTATSF1 HTRA1 HTRA2 HTT HYAL1 HYAL2 HYI IARS1 IARS2 IBTK ICAM5 ID2 IDH3G IDI1 IDS IDUA IFI35 IFIH1 IFITM1 IFNAR1 IFRD2 IFT20 IFT22 IFT25 IFT38 IFT52 IGF2BP2 IGFBP4 IK IL10RA IL10RB IL1B IL1R1 IL1RAP IL2RA IL33R IL36RN IL6R IL6ST ILKAP IMMT IMPDH1 ING1 ING3 INO80B INPP5E INSIG2 INSM1 INTS1 INTS13 INTS14 INTS15 IP6K1 IP6K2 IPO5 IQCE IQGAP1 IRAK1 IRF2BP1 IRF6 IRF9 IRX4 IRX5 ISCA1 ISCU ISG20L2 ISOC1 ISOC2 ITGA7 ITGAV ITGB1BP1 ITGB3BP ITGB5 ITPK1 ITPR2 ITPR3 ITPRID2 ITSN1 ITSN2 IVNS1ABP JADE1 JAG1 JAK3 JAM3 JHY JMJD1C JMJD4 JPT1 JTB JUN KALRN KANK1 KANK2 KARS1 KAT6A KATNIP KCNA1 KCNB1 KCNC1 KCNC4 KCNH2 KCNH6 KCNJ4 KCNJ6 KCNMB4 KCNN1 KCNV1 KCTD13 KCTD17 KDM2A KDM4A KDM4D KDM7A KDSR KHDC4 KHDRBS1 KHNYN KHSRP KIAA0232 KIDINS220 KIF15 KIF17 KIF2A KIF2C KIF4A KIFAP3 KIFC1 KIRREL1 KITLG KLF11 KLF5 KLF6 KLF7 KLF8 KLHL12 KLHL23 KLRD1 KLRF1 KPNA2 KPNA5 KREMEN2 KRI1 KRR1 KRT10 KRT17 KRT32 KRT9 KTN1 KYAT1 KYAT3 LAGE3 LAMA4 LAMB4 LAMC3 LAMTOR3 LAP3 LARP4B LARP7 LASP1 LATS1 LBR LCK LDLRAD4 LDOC1 LEPR LETMD1 LGALS1 LHCGR LHFPL2 LIFR LILRB5 LIMK1 LIMS1 LLGL1 LMAN2 LMCD1 LMNB1 LMNB2 LMO3 LMO4 LMTK1 LMTK2 LOXL1 LOXL2 LPAR6 LPGAT1 LRBA LRIF1 LRP10 LRP1B LRP2BP LRP6 LRPAP1 LRPPRC LRRC1 LRRC36 LRRC49 LRRC59 LRRC8E LSM3 LSM4 LSM5 LSM7 LSM8 LSR LSS LST1 LTB4R LY6H LYPD3 LYPLA1 LZTS3 MACF1 MAD2L1 MAFG MAGI2 MAGOH MALL MALT1 MAML1 MAN2B1 MANBA MANEA MAP1B MAP2 MAP2K2 MAP2K3 MAP3K1 MAP3K13 MAP3K2 MAP3K5 MAP4K1 MAP4K5 MAP9 MAPK1IP1L MAPK8IP1 MAPK8IP2 MAPK9 MAPKAP1 MAPKAPK2 MAPKAPK5 MAPRE3 MAPT MARK1 MARK2 MAST1 MATK MATR3 MAU2 MBD2 MBIP MBNL1 MBOAT7 MBTPS1 MC4R MCL1 MCM3 MCM5 MCMBP MCPH1 MCRS1 MCTS1 MECOM MED1 MED12 MED15 MED23 MED25 MED6 MED9 MEF2D MEGF6 MELK METAP1 METRN METTL1 METTL16 METTL17 METTL25B MEX3C MFAP2 MFAP4 MGAT2 MGLL MGP MICALL1 MID2 MIEF1 MIF MINDY2 MINK1 MIPEP MLF2 MLLT11 MLST8 MLXIPL MME MMP15 MMP19 MMP24 MMRN2 MNAT1 MOCS1 MON1B MON2 MORC4 MPC1 MPI MPP2 MPZL1 MRFAP1L1 MRM1 MRM3 MRNIP MROH7 MRPL12 MRPL17 MRPL18 MRPL19 MRPL22 MRPL24 MRPL40 MRPL42 MRPL46 MRPL57 MRPL58 MRPS15 MRPS16 MRPS2 MRPS33 MRPS35 MRPS7 MRS2 MS4A1 MS4A2 MSL1 MSMO1 MSN MSR1 MTCH2 MTCL2 MTF2 MTFR1 MTG1 MTHFD1 MTMR11 MTMR2 MTO1 MTSS1 MTUS2 MUC1 MVD MXD1 MYBL2 MYC MYCBP MYCL MYH7B MYL12B MYLK MYO16 MYO5C MYO9B MYOM2 MYRIP MYT1 MZB1 N4BP2L2 NAA10 NAA50 NAAA NAALAD2 NAB2 NACA NALF1 NAP1L1 NASP NAT10 NAXD NCAPD2 NCAPG NCAPG2 NCAPH NCAPH2 NCDN NCK1 NCLN NCOA1 NDC80 NDE1 NDOR1 NDRG3 NDST3 NDUFA5 NDUFA6 NDUFAB1 NDUFAF1 NDUFAF3 NDUFAF4 NDUFB3 NDUFB7 NDUFC1 NDUFS1 NDUFS6 NDUFS7 NDUFS8 NECAP2 NEK4 NELFCD NELL2 NETO2 NEU1 NFATC4 NFE2L2 NFE2L3 NFKBIA NFKBIB NFU1 NFYA NIN NINJ2 NIPSNAP1 NIT1 NIT2 NLE1 NLRP2 NLRP3 NME3 NME4 NNAT NNT NOC4L NOCT NOD1 NOL11 NOP56 NOSIP NOTCH4 NOVA2 NPC2 NPIPB3 NPM1 NPM3 NQO1 NQO2 NR2F2 NR4A2 NRAS NRBF2 NRCAM NRDC NRDE2 NRF1 NRGN NRIP1 NRSN2 NRXN2 NSUN5 NT5C NT5DC2 NTAN1 NTM NTRK3 NTSR2 NUCKS1 NUDC NUDCD3 NUDT1 NUMB NUP155 NUP188 NUP37 NUP43 NUP54 NUP58 NUP62 NUP62CL NUP85 NUP88 NUP98 NUPR1 NUSAP1 NVL NXPH3 NXPH4 OAS2 ODC1 ODF2 OGDH OGFOD3 OGG1 OLIG2 OPTN OR12D2 OR12D3 ORMDL2 OSBPL9 OSGEPL1 OSGIN2 OXA1L OXCT1 OXLD1 OXSM OXSR1 P2RX1 P2RY1 P3H2 P3H3 P3H4 PABPC1 PAFAH1B3 PAICS PAK1 PAK1IP1 PAM16 PAMR1 PAN2 PAPSS2 PARL PARP1 PARP16 PARP2 PARP8 PASK PATJ PATZ1 PAX3 PBK PBX1 PBXIP1 PCBD1 PCBP1 PCBP2 PCDH1 PCDH17 PCDH7 PCDHB6 PCDHGA3 PCGF2 PCM1 PCMT1 PCNA PCSK6 PCYOX1L PCYT1B PDCD1LG2 PDCD5 PDCD6IP PDE1B PDE4A PDE6D PDE7B PDGFA PDHX PDIA4 PDPR PDS5A PDSS1 PDYN PDZD8 PEBP1 PEG10 PEG3 PELI1 PELP1 PEPD PEX11B PEX16 PEX26 PEX5L PFAS PFDN1 PFDN2 PFKM PFN1 PFN2 PGAM1 PGAP4 PGM1 PGRMC1 PGRMC2 PHACTR4 PHB1 PHB2 PHC2 PHGDH PHKB PI4K2A PIAS1 PIEZO1 PIEZO2 PIGG PIGO PIK3C2B PILRA PIM1 PIN1 PIN4 PIPOX PITRM1 PKD2 PKMYT1 PKN1 PKNOX1 PKP2 PKP3 PLA2G15 PLA2G4A PLA2G4C PLAAT3 PLCG1 PLCG2 PLCH2 PLD2 PLD3 PLEKHA4 PLEKHH3 PLEKHM1 PLEKHM2 PLN PLOD1 PLOD3 PMM2 PMP22 PNISR PNMA1 PNOC PNP POLE2 POLH POLR2A POLR2C POLR2D POLR2G POLR2I POLR2L POLR3D POMP PON2 POP5 POU3F1 POU3F3 PPA1 PPA2 PPARA PPAT PPCS PPFIBP1 PPIB PPIC PPIE PPM1D PPME1 PPOX PPP1CA PPP1CB PPP1R12B PPP1R14B PPP1R15A PPP1R37 PPP1R8 PPP2R1A PPP2R5B PPP2R5D PPP2R5E PPP3CC PPP4C PPP4R1 PPP4R2 PQBP1 PRAMEF10 PRC1 PRCP PRDM2 PRDX3 PRELID3A PRELP PRICKLE3 PRIM2 PRKAB1 PRKAG1 PRKAR2B PRKCA PRKCH PRKCSH PRKD3 PRMT1 PRMT5 PROCR PRODH PROM1 PROS1 PROX1 PRPF18 PRPF39 PRPF4 PRPH2 PRPS1 PRR13 PRR36 PRSS12 PRSS8 PRUNE2 PSAT1 PSEN2 PSG2 PSIP1 PSMA3 PSMA6 PSMB10 PSMB3 PSMB4 PSMB5 PSMB6 PSMC2 PSMC3IP PSMC4 PSMD11 PSMD12 PSMD13 PSMD3 PSMD4 PSMD8 PSMD9 PSME3IP1 PSMF1 PSMG1 PSORS1C2 PSTPIP2 PTBP1 PTCD2 PTCD3 PTDSS1 PTGES3 PTMA PTN PTOV1 PTP4A2 PTPN12 PTPN18 PTPRH PTPRN PTTG1 PUDP PUF60 PURA PUS7 PXDC1 PYCR1 PYGB QSER1 R3HCC1 R3HDM1 RAB11A RAB11FIP2 RAB11FIP5 RAB1B RAB22A RAB33B RAB36 RAB38 RAB3A RAB40B RAB5A RABGAP1 RABIF RACGAP1 RAD23A RAD54B RAD54L RAD9A RAE1 RALA RALGPS2 RAMP1 RAN RAP1A RARG RARRES2 RASA1 RASAL1 RASGRP3 RBBP5 RBBP7 RBFA RBM12B RBM14 RBM22 RBM23 RBM25 RBM28 RBM34 RBM41 RBM42 RBMS1 RBPMS RCAN1 RCL1 RCN1 RCN2 RCN3 RDH11 RECQL4 REEP5 RELA RENBP RERE REST REXO2 RFC2 RFC3 RFC5 RFPL2 RFWD3 RFX3 RGL1 RGL2 RGS11 RGS13 RGS9 RHBDF2 RHBDL1 RHCE RHEB RHOBTB2 RIC3 RIF1 RIMS1 RIOK2 RIPK2 RIT1 RLF RMC1 RMDN1 RNASEH2A RNASEL RND3 RNF114 RNF128 RNF141 RNF19B RNF4 RNF44 RNH1 RNMT RNPEP ROCK1 ROCK2 RORA RPA3 RPGRIP1L RPL11 RPL12 RPL15 RPL17 RPL18 RPL19 RPL23A RPL27 RPL29 RPL30 RPL31 RPL34 RPL36 RPL36AL RPL37 RPL37A RPL38 RPL41 RPL6 RPL7A RPLP0 RPLP1 RPLP2 RPN1 RPN2 RPP30 RPRD1A RPS12 RPS13 RPS14 RPS15A RPS16 RPS19 RPS2 RPS20 RPS23 RPS27 RPS27A RPS27L RPS3 RPS3A RPS4Y1 RPS6KA1 RPS6KA6 RPS8 RPS9 RRAD RRAGC RRM1 RRP15 RRP1B RRP7A RRP8 RSAD1 RSF1 RSRC1 RTCB RTL8C RTN2 RTRAF RUSC2 RUVBL1 RUVBL2 RWDD1 RWDD2A RXYLT1 RYR3 S100A10 S100A11 S100PBP S1PR1 S1PR5 SAC3D1 SACM1L SACS SAV1 SC5D SCAMP5 SCARB1 SCARF1 SCCPDH SCD SCMH1 SCML1 SCNN1B SCNN1D SCP2 SCRN1 SDC1 SDC3 SDC4 SDHB SDHC SEC11A SEC14L5 SEC23A SEC61G SECISBP2L SEH1L SELENBP1 SELENOW SEMA6B SENP7 SEPHS1 SERPINB13 SERPINB6 SERPINE2 SERPINI1 SET SETD1A SETD3 SEZ6L SF3B2 SF3B3 SF3B4 SFN SFXN1 SGCD SGF29 SGPL1 SH2B2 SH2D1A SH3BP2 SH3BP4 SH3GLB2 SH3YL1 SHCBP1 SHFL SHLD2 SHMT1 SHMT2 SHOC2 SHQ1 SIDT1 SIGIRR SIGLEC9 SIRT3 SIVA1 SIX2 SKIC3 SKIC8 SKP2 SLAMF8 SLC11A2 SLC12A7 SLC15A3 SLC16A10 SLC16A2 SLC16A4 SLC1A5 SLC25A1 SLC25A10 SLC25A15 SLC25A28 SLC25A3 SLC25A4 SLC25A46 SLC27A6 SLC2A4RG SLC34A2 SLC35A1 SLC38A12 SLC38A2 SLC38A7 SLC3A2 SLC41A3 SLC4A8 SLC52A1 SLC52A2 SLC67A2 SLC6A12 SLC6A16 SLC7A1 SLC7A10 SLC8A1 SLC8A2 SLC9A2 SLC9A8 SLCO2A1 SLCO4C1 SLF2 SLIRP SLIT3 SLK SMAD2 SMAD6 SMAD9 SMARCA4 SMARCB1 SMARCC1 SMARCD2 SMARCE1 SMC1A SMC2 SMC4 SMIM7 SMS SMUG1 SNAI1 SNAPC1 SNCB SNF8 SNRNP25 SNRPA SNRPC SNRPD1 SNRPD3 SNRPE SNRPF SNRPG SNTB2 SNUPN SNX10 SNX17 SNX2 SNX3 SNX5 SNX6 SOD1 SON SORBS1 SOS1 SOWAHC SOX13 SOX21 SOX4 SP4 SPARC SPARCL1 SPATA20 SPATS2L SPCS1 SPCS3 SPDEF SPDL1 SPHK2 SPIDR SPOCK3 SPOP SPR SPRY1 SPSB1 SPTAN1 SPTB SPTBN1 SPTBN4 SRC SREBF1 SRGN SRM SRP54 SRPX SRPX2 SRRM1 SRRM2 SRSF7 SSBP1 SSR1 SSX7 ST14 ST3GAL1 ST3GAL5 ST7 ST8SIA3 STAC STARD8 STAT2 STAT5A STAU2 STEEP1 STIP1 STK17A STK4 STMN1 STOM STOML2 STUB1 STXBP1 STXBP2 STXBP3 SUCLA2 SUGP2 SULT1A1 SULT1A2 SULT1E1 SUMO3 SUPT20H SUPT6H SUPT7L SUPV3L1 SUV39H1 SUZ12 SV2B SYNCRIP SYNGR1 SYNM SYNPO SYT5 SZRD1 TACC3 TADA3 TAF11 TAF13 TAF1B TAF2 TAF4 TAF4B TAF5 TAGLN3 TALDO1 TANC2 TAPBP TAX1BP3 TBC1D16 TBC1D5 TBCB TBCC TBCE TBK1 TBL1X TBPL1 TBX21 TBX5 TBX6 TBXAS1 TCAF1 TCEA1 TCEAL2 TCF4 TCF7L1 TCFL5 TCIM TCIRG1 TCP11L1 TCTN3 TDRD7 TDRKH TENT4A TENT5A TEP1 TES TESC TESK1 TFAP2C TFB2M TFDP1 TFE3 TFRC TGFB3 TGM2 THADA THAP12 THAP3 THBS1 THBS2 THEM6 THOC2 THOC5 THOC7 THSD7A THY1 THYN1 TIA1 TIAL1 TIE1 TIGAR TIMELESS TIMM10 TIMM17A TIMM44 TIMP3 TIPIN TJAP1 TJP2 TKFC TKT TLE1 TLK2 TLL2 TLR5 TLR7 TMBIM1 TMBIM6 TMCC2 TMCO1 TMED3 TMEM11 TMEM123 TMEM131 TMEM147 TMEM151B TMEM158 TMEM160 TMEM168 TMEM183A TMEM208 TMEM230 TMEM243 TMEM254 TMEM258 TMEM35A TMEM40 TMEM50A TMEM51 TMEM80 TMEM94 TMEM97 TMPO TMSB10 TMUB2 TMX1 TNFAIP1 TNFRSF10B TNFRSF10D TNFRSF12A TNFRSF17 TNFRSF1A TNFRSF21 TNFSF13 TNFSF15 TNK1 TNKS2 TNNI3 TNNT3 TOMM34 TOP1 TOP2A TOP2B TOR1A TOR1AIP1 TOX4 TP53BP1 TP53BP2 TP73 TPGS2 TPI1 TPM1 TPT1 TPX2 TRAIP TRAK1 TRAK2 TRAM2 TRANK1 TRAPPC3 TRAPPC6A TREM2 TRIB3 TRIM13 TRIM15 TRIM21 TRIM3 TRIM31 TRIM33 TRIM36 TRIO TRIP11 TRIP6 TRMT112 TRMT13 TRPC6 TRPM4 TSC2 TSC22D2 TSEN2 TSEN34 TSNAXIP1 TSPAN13 TSPAN2 TSPAN4 TSPYL4 TSR2 TST TTBK2 TTC17 TTC27 TTC38 TTI1 TTLL7 TUBA1A TUBA1B TUBB TUBD1 TUBG1 TUFM TWF2 TXLNA TXNL1 TXNL4A TXNRD1 U2SURP UBA52 UBE2C UBE2D4 UBE2G1 UBE2S UBE3C UBN1 UBTF UBXN7 UFC1 UFSP2 UGCG ULK1 UMPS UNC45A UNG UPF3A UQCR10 UQCR11 UQCRC1 UQCRC2 UQCRQ URB2 URM1 UROS USF2 USP1 USP20 USP21 USP25 USP27X USP33 USP48 USP49 USP6NL USP7 UTP11 UTP20 VAMP3 VASH1 VAT1 VAV2 VCL VCP VDAC1 VDAC3 VEGFA VHL VIM VPS13D VPS33A VPS4A VPS72 VRK1 VTN WAC WAPL WASF1 WASF2 WASL WBP2 WBP4 WDR18 WDR43 WDR6 WDR82 WDTC1 WFDC1 WIPF2 WNT5B WRAP53 WTAP WWC3 WWP2 WWTR1 XBP1 XPO1 XPO4 XRCC5 YARS1 YBX1 YEATS2 YIPF3 YIPF4 YJU2 YLPM1 YPEL1 YRDC YTHDF1 YTHDF2 YWHAB YWHAQ ZBP1 ZBTB33 ZBTB5 ZC2HC1C ZC3H11A ZCCHC2 ZDHHC17 ZDHHC24 ZDHHC7 ZFP36 ZFP36L1 ZFP36L2 ZFYVE21 ZKSCAN1 ZKSCAN3 ZMIZ2 ZMPSTE24 ZMYM1 ZNF10 ZNF106 ZNF142 ZNF146 ZNF148 ZNF154 ZNF16 ZNF174 ZNF180 ZNF197 ZNF207 ZNF222 ZNF225 ZNF235 ZNF24 ZNF248 ZNF268 ZNF334 ZNF34 ZNF343 ZNF395 ZNF408 ZNF415 ZNF423 ZNF428 ZNF430 ZNF440 ZNF444 ZNF451 ZNF460 ZNF536 ZNF580 ZNF668 ZNF675 ZNF688 ZNF74 ZNF75D ZNF839 ZNF862 ZNF93 ZNHIT3 ZNRD2 ZSCAN16 ZSCAN18 ZSCAN5A ZSCAN9 ZSWIM8 ZWINT
